Paper: PMC4836649
Source: Rummagene, which extracts columns of genes from supplementary tables. Genes are given as human symbols even where the study used another organism, and not in the table's order.

Column: supp_053843.115_SuppMaterial.docx-1-CPEB3
Caption: Supplemental Material
Genes (10): MIEN1 C7 C6orf47 CKLF POLR3F CD82 BAG6 PRB3 GPANK1 C6
